Paper: PMC6915842
Source: Rummagene, which extracts columns of genes from supplementary tables. Genes are given as human symbols even where the study used another organism, and not in the table's order.

Column: mmc2.xlsx-Table_S1_Heatmap_Genes-Sample
Caption: See also Figure S2 and **Tables S1**  Table S1. Differentially Expressed Genes in Multi-group Comparison, Related to Figure 4Genes differentially expressed in a multi-group comparison among ground, post-flight, and flight samples with p ≤ 0.05. Data correspond to heatmap in Figure 4A
Genes (1533): AAAS, AAMDC, AARD, AARS2, ABCA1, ABCB4, ABCC10, ABCD2, ABHD12, ABHD2, ABL1, ACAT1, ACER3, ACOT13, ACTL10, ACTMAP, ADAM17, ADAMTS6, ADAT1, ADCK1, ADGRF3, ADRB3, ADSS2, AFF4, AGAP5, AGO3, AHI1, AHNAK2, AIG1, AIMP1, AIP, AIRIM, AK6, AKAP11, AKAP8, AKAP9, AKIRIN1, AKR1A1, AKR1C1, AKR1C2, AKR1C3, ALDH4A1, ALDH6A1, ALG13, ALKBH6, ALKBH7, ALKBH8, ANAPC16, ANAPC2, ANKDD1A, ANKFY1, ANKIB1, ANKLE2, ANKRD28, ANKRD36, ANKRD36C, ANKRD42, ANKRD61, ANKZF1, ANO5, ANOS1, AP1G1, AP2B1, APLNR, APOBEC3H, APOE, APPBP2, AQP10, AQP12B, AQP5, AQP7, ARAP2, AREG, AREL1, ARF1, ARF3, ARFGAP1, ARFGAP3, ARHGEF18, ARHGEF26, ARHGEF40, ARID3A, ARL11, ARL5A, ARLN, ARMC9, ARNT2, ARPC1A, ARRDC4, ASB15, ASPN, ASPSCR1, ATAD3B, ATF3, ATF4, ATF6, ATG13, ATL3, ATMIN, ATP13A1, ATP23, ATP5F1E, ATP5IF1, ATP5MC2, ATP5ME, ATP5MF, ATP5MJ, ATP5PB, ATP5PD, ATP5PF, ATP5PO, ATP6V1A, ATPAF2, ATRN, ATXN1L, AUH, AURKAIP1, AVPI1, AXL, AZI2, B3GALT1, B3GLCT, B3GNT8, B4GALT2, B4GALT3, BABAM2, BACC1, BACE1, BANF1, BANP, BAX, BBS9, BCAP31, BCAS3, BCAT2, BCKDHB, BCL2L12, BCL2L2-PABPN1, BCS1L, BDH1, BLK, BMP6, BNIP1, BOP1, BRAP, BRI3, BRINP2, BROX, BRWD1, BSG, BTAF1, BTBD18, BTBD19, BTBD9, BTN2A2, BYSL, C11orf16, C14orf119, C19orf81, C1GALT1C1, C1QBP, C1orf159, C20orf204, C2orf92, C5AR2, C6orf141, C6orf62, CA5B, CAB39L, CABIN1, CABP4, CAD, CALHM1, CALML3, CALML6, CAPN12, CAPN15, CARS2, CASP9, CAT, CCAR1, CCDC141, CCDC142, CCDC15, CCDC154, CCDC157, CCDC175, CCDC180, CCDC188, CCDC192, CCDC197, CCDC22, CCDC39, CCDC42, CCDC57, CCDC59, CCDC6, CCDC92, CCIN, CCL26, CCM2, CCN1, CCNB1IP1, CCNJL, CCNL2, CCNO, CCT4, CCT7, CD47, CD5, CD99L2, CDC14B, CDC34, CDC37, CDC42, CDC50A, CDH22, CDH26, CDK20, CDK2AP2, CDK3, CDKL2, CDRT4, CDYL2, CENPT, CEP57L1, CERS4, CERS5, CFAP221, CFAP410, CGAS, CGRRF1, CHAD, CHCHD1, CHCHD10, CHCHD3, CHD2, CHD6, CHD8, CHD9, CHI3L2, CHKB, CHMP1B, CHMP4C, CHRDL1, CHRM3, CHTF18, CIAO2A, CIB2, CIC, CIITA, CILP, CISH, CKLF, CLASRP, CLBA1, CLK1, CLK2, CLK4, CLN3, CLN5, CLSTN2, CMC1, CMC2, CNBP, CNOT3, CNP, CNTF, COA1, COA4, COG4, COG8, COL22A1, COMMD10, COMMD2, COMMD6, COMMD7, COPG2, COPS2, COPS4, COPS5, CORO7-PAM16, COX16, COX5A, COX5B, COX6B1, COX6C, COX7A2L, COX7C, COX8C, CPLANE1, CPNE8, CPOX, CPSF1, CPT2, CRACR2B, CRADD, CRBN, CREBBP, CREBZF, CRELD1, CRK, CSK, CSKMT, CSNK2B, CSPG4, CSRP2, CSTB, CSTF2T, CTDNEP1, CTNNBIP1, CTU2, CUL1, CUL4B, CUL9, CWC27, CXCR6, CYB5A, CYP1B1, CYP2D6, CYP2D7, CYP3A43, DAGLB, DAW1, DAZAP1, DBI, DBNL, DCAF1, DCAF11, DCDC2B, DCUN1D2, DCUN1D5, DCXR, DDX17, DDX39B, DDX3Y, DDX46, DDX47, DENND10, DENND4A, DGKE, DGKQ, DGKZ, DHFR2, DHRSX, DHX34, DHX37, DHX38, DIMT1, DIPK2A, DLG2, DMAC1, DMAC2, DMXL2, DNAH1, DNAH12, DNAJB1, DNAJC19, DNHD1, DOK3, DORIP1, DPH3, DPM1, DPM3, DPP3, DPP9, DRAM2, DRICH1, DSG3, DSTYK, DUS1L, DUSP1, DUSP18, DUSP2, DYNC1LI2, DYNLRB1, DYNLT4, E2F4, E2F6, E2F7, EAF1, EBLN2, EBNA1BP2, ECI1, ECSIT, EDC4, EEF1AKMT2, EGFL8, EGLN3, EGR1, EGR2, EGR4, EHD4, EIF1, EIF1AY, EIF2S2, EIF3J, EIF3K, EIF4A1, EIF4E2, EIF4EBP1, EMC1, EMC6, EMCN, EME2, ENAM, ENGASE, ENO1, ENOX1, ENPP6, ENTPD4, ENTREP3, EPHA5, EPM2AIP1, EPPK1, ERBIN, ERCC1, ERCC4, ERICH1, ERMARD, ERV3-1, ERVMER34-1, ESD, ETFA, ETFB, EVA1C, EXOC1, EXOSC1, FAAP100, FAM120C, FAM13C, FAM149B1, FAM162A, FAM171B, FAM185A, FAM227B, FAM228A, FAM91A1, FANCE, FAT1, FAT4, FBF1, FBXL12, FBXL13, FBXL18, FBXL2, FBXL6, FBXO25, FBXO36, FCAR, FCHSD1, FDX1, FFAR3, FGF18, FHIT, FHL2, FIG4, FIP1L1, FIRRM, FKBP2, FKBP3, FKBP4, FKTN, FLNA, FLNB, FLOT1, FNTB, FOS, FOSB, FOXD4L4, FOXF2, FOXRED1, FRMD4B, FRS2, FRYL, FTH1, FTL, FTO, FUNDC2, FXR1, GABARAP, GADD45A, GAK, GALNT5, GAMT, GAPDH, GARNL3, GARRE1, GATD1, GCAT, GCDH, GCLC, GDF15, GEMIN7, GGCT, GGT1, GIGYF2, GJA4, GJD2, GKAP1, GLB1L2, GLG1, GLIS3, GLP1R, GLRX, GLRX5, GM2A, GNAQ, GNAS, GNG5, GNL1, GNPAT, GNPTAB, GNRHR, GOLGA6L7, GOLGA7, GOLM2, GOLPH3, GPANK1, GPLD1, GPN3, GPR107, GPR176, GPR75, GPR78, GPR87, GPRIN3, GRAMD4, GRHPR, GRK5, GRPEL1, GRWD1, GSR, GSTO1, GSTP1, GTF2A2, GTF2B, GTF2H4, GTF2IRD1, GTF3C6, GYS2, H1-0, H1-10, H1-2, H2AC6, H2AC8, H2BC13, H2BC5, H3C15, HADH, HAUS4, HAUS7, HCFC2, HDAC10, HDAC4, HDAC7, HDAC8, HDHD3, HDIP1, HEPH, HES1, HEXIM2, HEY2, HGD, HGH1, HHAT, HIBCH, HIF3A, HIKESHI, HINT1, HINT2, HMBS, HMGCLL1, HMGN3, HNRNPH2, HOATZ, HOMER3, HRC, HRH1, HSCB, HSD17B4, HSPA5, HSPA6, HSPA8, HSPB3, HSPH1, HTATIP2, HYCC2, ICA1, ICA1L, IDH2, IER2, IER3, IFNA21, IFT70A, IFTAP, IKZF2, IL18BP, IL1RAPL2, IL36R, IMMP1L, IMMP2L, IMPDH1, INAFM2, ING4, INO80B, INO80D, INO80E, INTS1, INTS11, INTS6L, INTS8, INTS9, INTU, IQSEC2, IQUB, IRAK1, IRX2, IRX3, ISM2, IST1, ISYNA1, ITGA9, ITGB8, ITIH5, ITM2A, ITPRIPL2, JHY, JMJD7-PLA2G4B, JRK, JUN, JUNB, KANSL3, KATNIP, KCNAB2, KCNJ15, KCNV2, KCTD2, KDM5A, KGD4, KHDC1, KHDC1L, KIAA2013, KIF27, KIF7, KITLG, KIZ, KLC4, KLF15, KLF16, KLHDC10, KLHDC3, KLHL11, KLHL40, KLHL5, KLRG1, KMT2B, KMT2D, KMT5A, KRT10, L2HGDH, LACTB2, LAMP2, LANCL2, LAPTM4B, LARGE1, LARP7, LAS1L, LBH, LDAF1, LDHB, LDLRAD2, LENG1, LENG8, LGMN, LIFR, LIME1, LIN7C, LINGO4, LMNTD2, LPAR3, LPCAT4, LRIG2, LRP6, LRRC20, LRRC39, LRRC43, LRRC58, LRRC69, LSG1, LSM1, LSM4, LSMEM2, LTAP1, LTB4R, LTB4R2, LTO1, LY6G5B, LY9, LYG2, LYPLAL1, LYRM1, LYST, MAF1, MAGEA2, MAGEA8, MAGED2, MAGI2, MALSU1, MAMDC4, MAML2, MAN1A2, MAN1B1, MANF, MAP1LC3B2, MAP2K2, MAP2K5, MAP2K7, MAP3K12, MAP3K2, MAP4K5, MAPK9, MARCHF5, MARCHF7, MB, MBD3, MBLAC2, MBTPS2, MC1R, MCCC1, MCEE, MCUB, MCUR1, MDH2, MDK, MECP2, MED13, MED13L, MED18, MED23, MEPCE, METTL17, METTL23, METTL27, METTL5, MFAP3, MFF, MFSD12, MGST2, MGST3, MICALL2, MICU1, MIP, MKKS, MKRN2, MMP21, MMP25, MN1, MNMIP1, MOG, MOGS, MORN1, MOV10L1, MPHOSPH10, MPLKIP, MPPED2, MPST, MRI1, MRNIP, MRPL1, MRPL10, MRPL12, MRPL13, MRPL14, MRPL16, MRPL18, MRPL2, MRPL20, MRPL21, MRPL22, MRPL32, MRPL33, MRPL39, MRPL44, MRPL46, MRPL50, MRPL52, MRPL54, MRPL55, MRPS2, MRPS23, MRPS31, MRPS34, MRPS35, MRPS5, MRPS9, MRTFB, MSH5, MSL3, MSRB2, MTFP1, MTIF3, MTMR14, MTUS2, MTX2, MUC1, MUC16, MUC5B, MUC6, MVB12A, MVK, MYBBP1A, MYBPC2, MYCBP2, N4BP2L2, NACA, NADK, NAPRT, NAT10, NAT9, NBDY, NBPF1, NBPF12, NBPF20, NBPF3, NCBP2AS2, NCLN, NDOR1, NDUFA13, NDUFA3, NDUFAB1, NDUFAF2, NDUFAF8, NDUFB10, NDUFB11, NDUFB3, NDUFB4, NDUFC1, NDUFS6, NEDD8, NF2, NFIL3, NFKBIE, NFYC, NIBAN3, NINL, NKTR, NLRC5, NME4, NMT2, NMUR1, NOC3L, NOC4L, NOL12, NOL4L, NOL6, NOL7, NOMO3, NOP10, NOXRED1, NPEPL1, NPHP4, NR2F6, NRDE2, NRTN, NSDHL, NTAN1, NTAQ1, NUBPL, NUDCD3, NUDT4, NUDT4B, NUP188, NUP42, NUTM2A, NYX, OCEL1, OCRL, ODF2L, OGFOD2, OMD, OOSP1, OR2B6, ORAI1, OSBPL9, OST4, OVCH1, OXA1L, P2RX7, P2RY4, PABPC1L, PAGR1, PAIP1, PAN3, PANK1, PAOX, PAQR7, PBX2, PCARE, PCBD1, PCBP1, PCBP3, PCCA, PCDHB1, PCDHGC5, PCID2, PCMTD1, PCNX3, PCYT2, PDAP1, PDCD10, PDCD2, PDCD2L, PDCD7, PDE4A, PDE8B, PDF, PDK4, PDSS1, PDZD8, PEBP4, PEDS1, PELO, PES1, PET117, PEX12, PEX26, PFKM, PGAP2, PGLYRP1, PGLYRP3, PGP, PGRMC2, PHAX, PHF13, PHKB, PHKG1, PHLDB2, PHYHIP, PIBF1, PIDD1, PIGBOS1, PIGG, PIGL, PIGM, PIGP, PIK3C3, PIK3R2, PILRB, PIM1, PIM2, PIM3, PIR, PITPNB, PITPNM1, PJA2, PKNOX1, PLAGL2, PLBD1, PLEKHG4, PLEKHG5, PLEKHJ1, PLGRKT, PLOD1, PLXDC2, PMCH, PMS2, PNPLA4, PNPO, POFUT4, POLD2, POLR1A, POLR1D, POLR2A, POLR2C, POLR2J, POLR2J3, POLR3B, POLR3E, POMP, POP1, POP4, POTEF, PPCDC, PPDPF, PPID, PPIE, PPP1R14A, PPP1R15A, PPP1R1C, PPP1R2, PPP1R9B, PPP3R1, PPP4R3B, PPT2, PRDM10, PRDX1, PRDX2, PRELID1, PREPL, PRICKLE2, PRIMPOL, PRKCH, PRKN, PROX2, PRP4K, PRSS35, PRSS53, PRUNE1, PRXL2A, PSMA2, PSMA3, PSMB3, PSMB4, PSMB5, PSMD12, PSMD4, PSMD6, PSME2, PTGFRN, PTGR1, PTH1R, PTPN11, PXK, PXMP2, PYCR1, QPCTL, QTGAL, R3HDM2, RAB11FIP2, RAB1A, RAB28, RAB2A, RAB30, RAB3GAP2, RAB4A, RAB5A, RAB5IF, RABGEF1, RABL6, RAD21L1, RAD52, RALGAPA1, RALY, RAP1A, RAP1GDS1, RAP2A, RASSF4, RBBP9, RBFA, RBM17, RBM19, RBM25, RBM3, RBM6, RBMX2, RBP5, RBPMS, RBSN, RCC1L, RCHY1, RCL1, RCVRN, RD3L, RECQL5, RELCH, REPS1, RERG, RFESD, RFXANK, RGL4, RGN, RHD, RHOQ, RIDA, RIF1, RIMBP3B, RIN1, RLIM, RMDN3, RNF111, RNF113A, RNF114, RNF139, RNF151, RNF31, RNF7, ROBO1, RPGRIP1L, RPL39L, RPP25L, RPS10, RPS19, RPS27L, RPS6KB1, RPUSD1, RPUSD3, RRP12, RSL24D1, RTEL1, RTL10, RTL6, RTRAF, RWDD1, RXRG, S100A3, SAMD15, SAMD8, SAP18, SAXO4, SBK3, SCAPER, SCARB2, SCART1, SCCPDH, SCN9A, SCRN1, SDF2, SDF2L1, SDHB, SDHC, SDR9C7, SEC14L2, SEC14L5, SEC16A, SEC24B, SECISBP2L, SELENOO, SEMA3A, SEMA4F, SEMA6D, SEPTIN7, SERINC1, SERPINB2, SERPINB4, SERPINB7, SERPINB8, SERTAD3, SESN3, SETD1B, SF3B6, SFI1, SFPQ, SFTA2, SGIP1, SH3BP2, SHKBP1, SIGIRR, SIRT7, SIVA1, SLC16A2, SLC16A8, SLC19A1, SLC22A14, SLC22A4, SLC23A2, SLC23A3, SLC25A33, SLC26A1, SLC26A6, SLC27A6, SLC29A1, SLC29A2, SLC2A6, SLC35A5, SLC35D3, SLC35E3, SLC38A12, SLC39A10, SLC43A2, SLC4A11, SLC5A1, SLC6A13, SLC6A8, SLC9A1, SLC9A8, SLFN5, SLIRP, SLX4, SLX9, SMAD9, SMCO4, SMIM1, SMIM10L2B, SMIM17, SMIM30, SMS, SMTN, SMYD3, SNAPC5, SNRK, SNRNP35, SNRNP70, SNRPC, SNRPD3, SNW1, SNX15, SNX3, SOD1, SORD, SPAG1, SPATA31H1, SPATA9, SPDYE18, SPDYE5, SPIN1, SPOUT1, SPPL2B, SPPL3, SPRED1, SPRTN, SPRY2, SPX, SRCAP, SRP14, SRPK2, SRSF11, SRSF4, SRSF5, ST3GAL3, ST6GAL1, ST7, STAG1, STARD4, STIM2, STK11IP, STK24, STK40, STMND1, STMP1, STOML2, STPG3, STRADA, STRADB, STS, STX10, STX8, STXBP5, STYXL1, SUCLG1, SUGP1, SURF6, SVIP, SZT2, TADA3, TAF1L, TAF7, TAF9, TALDO1, TAMM41, TAOK2, TAS1R3, TAS2R14, TAS2R3, TAS2R4, TAS2R46, TAS2R5, TASOR, TATDN1, TATDN2, TBC1D13, TBC1D15, TBC1D20, TBC1D5, TBC1D7, TCAF2, TCEANC2, TCFL5, TCP11L1, TCTN2, TDRD15, TDRP, TECR, TEKTIP1, TENM3, TEPSIN, TESMIN, TEX35, TEX38, TFG, TGM2, THBS3, THOC7, THSD4, TICAM2, TIMCC, TIMM17B, TIMM23, TIMM9, TIMMDC1, TIMP2, TJAP1, TLCD4, TLNRD1, TMCO6, TMED8, TMEM106B, TMEM11, TMEM120A, TMEM126A, TMEM126B, TMEM131, TMEM131L, TMEM143, TMEM154, TMEM161A, TMEM167A, TMEM167B, TMEM185A, TMEM242, TMEM250, TMEM252, TMEM268, TMEM33, TMEM38B, TMEM43, TMEM52B, TMIGD2, TMOD1, TMOD3, TMPRSS9, TMSB15B, TNFRSF10D, TNFRSF21, TNFSF12-TNFSF13, TNKS2, TNRC18, TOMM5, TOP3B, TPBG, TPCN2, TPI1, TPTE2, TRABD, TRAPPC6A, TRAPPC9, TREX2, TRIAP1, TRIM16, TRIM17, TRIM35, TRIM54, TRIM56, TRIM66, TRIM73, TRMT1, TRMT44, TRRAP, TSC22D4, TSEN54, TSLIG1, TSPAN31, TSR2, TSSK4, TTC1, TTC14, TTC21A, TTC24, TTC34, TTC39C, TTLL3, TTPA, TTPAL, TUBGCP6, TUFM, TULP1, TUSC3, TVP23C-CDRT4, TXN, TXNL1, UBAC1, UBAP1, UBAP1L, UBB, UBC, UBE2D3, UBE2E1, UBE2F, UBE2G1, UBE2J2, UBE2L3, UBE3D, UBL7, UBOX5, UBXN1, UBXN10, UGT1A4, ULK2, ULK3, UNKL, UPF1, UQCC3, UQCC5, UQCR10, UQCRB, UQCRFS1, UQCRH, UQCRHL, URB1, USH2A, USP12, USP16, UTP15, UTP20, UTP25, UTP3, UVSSA, VAMP1, VARS1, VDAC1, VDAC2, VEGFB, VEGFD, VEZT, VGLL3, VPS26C, VPS41, VPS53, VPS8, VRK3, VTA1, VTI1A, VWC2, VWCE, WBP1L, WDR11, WDR19, WDR24, WDR4, WDR59, WDR73, WDR81, WDR90, WDSUB1, WIPI2, WNT3, WRAP73, WRN, XBP1, XIAP, XPC, XPO6, YJEFN3, YPEL5, YTHDF1, YY1, YY1AP1, YY2, ZBTB14, ZBTB22, ZBTB3, ZBTB32, ZBTB40, ZBTB41, ZBTB49, ZBTB6, ZBTB8A, ZBTB8B, ZC3H4, ZDHHC17, ZDHHC4, ZFAND5, ZFAND6, ZFP36, ZFP41, ZFP69B, ZFYVE1, ZFYVE26, ZHX3, ZKSCAN4, ZNF133, ZNF141, ZNF184, ZNF19, ZNF214, ZNF221, ZNF236, ZNF264, ZNF276, ZNF282, ZNF317, ZNF324, ZNF324B, ZNF326, ZNF329, ZNF333, ZNF335, ZNF343, ZNF345, ZNF354A, ZNF358, ZNF37A, ZNF397, ZNF404, ZNF416, ZNF417, ZNF441, ZNF461, ZNF470, ZNF483, ZNF485, ZNF490, ZNF491, ZNF534, ZNF551, ZNF557, ZNF566, ZNF570, ZNF573, ZNF587, ZNF598, ZNF621, ZNF639, ZNF671, ZNF699, ZNF7, ZNF707, ZNF721, ZNF776, ZNF780A, ZNF782, ZNF783, ZNF787, ZNF789, ZNF791, ZNF837, ZNF880, ZNF891, ZNFX1, ZRANB2, ZRSR2, ZSCAN30, ZSWIM7
